Paper: PMC12042486
Gene lists read by software from the paper's tables and supplementary files (Rummagene). Names were converted to human gene symbols, whatever the organism studied; row order is not kept.

Column: 10020_2025_1211_MOESM7_ESM.xlsx-co-expr-EDGs-id
Genes (495): PIK3R1, BLM, SHPK, ASS1, STX19, CNPY4, ZFAND2B, RALGAPA2, ASIP, TMEM39B, LUZP2, RAB6A, COG3, TAF1B, NAB1, TRPM8, HUS1B, CLDND2, ZNF528, SEC22B, SPIN3, STX12, ARSG, PDS5B, PGPEP1, AURKB, IER5L, ZNF329, MSX1, HTRA2, CCNG2, STAT6, CNN3, MCOLN1, SNED1, USP47, ARL9, SPRY2, PPP4R2, KRTCAP2, FAM120B, CHST13, RASEF, LIN9, WWTR1, PHLDB2, KDM6A, SPEF1, UBXN4, CNDP2, CCNI, ATP8B2, DTX4, MOK, SBF2, HOXB6, RABGEF1, YWHAH, MSH3, ATP6V0A2, ADAMTS5, BRAP, PFKFB2, MUC4, ATP1B2, GSC, EIF2S3, EPS8, ZNF44, TP53I13, MDFIC, PIBF1, RAB18, MBNL2, C15orf61, ATP7A, CCDC110, PRKCH, SPOPL, RASSF3, SASH1, TST, HOXB5, TUBB3, BEND4, TNNI3, CERCAM, TRERF1, CCS, TANC1, CBFA2T2, ZNF165, ZNF583, LONRF3, IDUA, NNT, POLR1D, PKMYT1, CRIM1, DNAJC2, EIF2S2, MFSD11, MIMS2, GNAI2, BRAF, ANKH, PRKACB, IL12RB2, MAPK6, ZCCHC2, PHF12, FMN1, C16orf46, TNRC6B, CRB2, ZNF491, FOXN3, TIPARP, TBX1, GK2, KATNAL1, MVP, ZNF780A, PHF20, ACTL10, FARP2, HERC3, TNFRSF19, GCLC, SLC46A1, CEP85, EPB41L4B, THRAP3, ACE, CTSC, LOXL3, CTBP1, EPB41, SLC16A10, EYA3, ZNF605, ZNF610, CDH24, SHROOM2, SIKE1, GORAB, PCSK6, IPMK, TBC1D9B, RALGPS2, PDE10A, BORA, VHL, CCDC88C, CCDC57, SLC30A4, ZBBX, TMEM150A, VWDE, ANKRD37, SIRT1, STON1, SNIP1, SHROOM3, SLC25A25, ZNF776, DDX6, THRA, PRSS27, NEDD4L, TRIM68, MAP4K3, LIME1, HYI, CDK5R1, ZNF280C, CTSA, ANGEL1, ARG2, ISX, PIEZO2, DTNB, TLE6, ABCC4, ZNF792, GK5, CRTC2, KIAA1217, CLIC3, TLK1, HAUS8, GLRB, PRKD1, ANKRD45, AXIN2, SEC22C, ARFGAP3, TNFSF4, MAGI1, PDLIM7, NFIA, ZNF780B, HRC, ADCY1, SH3BGRL3, CLUL1, MAN1A1, NPM2, MFAP3L, RABEP2, MSH2, SRSF8, APPBP2, CSNK1D, SCRN1, PCCB, S100A6, DDX39A, USE1, DUS3L, HNRNPAB, RABAC1, NUDT12, MRFAP1L1, MAP4K5, SELL, PIK3CA, RHEBL1, ANXA9, NONO, FAM111A, TBC1D9, TSNAXIP1, ZIK1, ZNF470, URB2, YPEL2, PLAGL1, DNMT1, EBNA1BP2, PDCD4, THRSP, PRSS23, LGALS1, AADAT, CYP3A7, SIRT7, BTC, ABHD2, EPB41L5, CDK6, TBC1D16, IL1R1, RHEB, FOXO3, ACSL1, GPX8, RPL39L, C5AR1, CTHRC1, FCHO1, MAP3K2, PAK6, ARAP2, PROZ, TIMP1, ZNF518B, FBXL17, KIF17, RP9, BICD1, CPNE8, AP1S2, ZNF134, PHOSPHO2, CDH26, DPY19L1, LRIG1, CD163L1, APOL3, TTC29, SMG7, PPARA, ACD, RNF8, CGNL1, STARD5, CORO2A, ELK4, C1orf21, SLITRK3, ANKIB1, MAPT, AGAP2, IQGAP2, CAD, SOX12, ZNF460, REPS2, RHPN2, C9orf72, PGM3, SCMH1, EEIG1, RGS1, POLD1, CALCOCO2, RNF103, NRM, PPIC, ENDOD1, DHX16, CRIP1, LMNA, NSUN4, PLA2G1B, TAF1A, DNASE2B, DGKE, KLK2, NSMCE1, HGD, SECISBP2L, NCF4, CWC22, FBXW4, PROS1, EPS15, FAT4, TADA2B, FAN1, TRAF6, RNF41, CLIC1, DNAH5, ALOX15B, BIK, FLYWCH2, CNTN1, ZHX1-C8orf76, SNN, IGIP, JAKMIP3, PATL1, SYCE1L, UTRN, ZNF217, TRNP1, FBXO25, SLC25A33, SPECC1L, FERMT2, IRF6, TRIM47, ATP2C2, STX17, PARD3B, ZNF441, GTF2H4, SAT2, SRRM3, SOX8, RMND5A, SERTAD2, ZBED6, PAX6, KLF2, ANKRD50, RWDD2A, UGT2B17, ZBTB2, WDR7, NEIL1, GREB1, MYO6, TMT1B, NUP85, TMEM216, MME, ZFP28, ZNHIT6, PPM1K, RFX3, CEP128, S100A10, PRDM4, LDAF1, MCM5, ZNF132, SMARCA1, MKNK2, ATOSA, MTHFR, SNX25, VIPR1, EIF4G3, SLC9A2, RLIM, NDRG2, LDHAL6B, UPB1, MIA3, SLC25A44, TAF6, CLCN3, GLYATL2, HYCC1, APLNR, BMPR1B, NANOS3, ADNP, FCHSD2, KIF23, PRUNE2, CUBN, IMPG1, EVI5, ADH1C, IQGAP3, STAP2, POLE2, PURA, DEFB132, SLC25A10, SYNJ2BP, CAB39L, EZH2, BTD, ZNF471, CDC20, TMPRSS2, RIMS1, VRK2, MTIF3, XPA, CDKL5, KLK3, RBBP8, TMEM237, PDLIM5, ZC3HAV1L, TMEM74B, CD63, TTLL6, PLSCR4, CAMLG, SLC4A4, ZNF549, CEP135, AKAP7, ZNF677, AUP1, KPNA4, TAGLN2, BCL2L11, NXT1, PLS1, NPC2, TIGD6, SETD7, FANCM, LRRC37A3, MLLT1, EHF, ZNF25, STK39, MASP2, PLEKHH1, RASD1, LRRC41, RSPH1, SNX14, KIF5C, ZNF415, SCARB2, PCDHB9, LARP1, MESP2, ABI2, APH1B, SEMA3D, SEMA4C, WDR31, MAP2K5, TBXA2R, TCL1A, WNK3, LPAR6, FBXO8, TCHP, PIAS2, ATP6V0D2, SERINC5, CEBPZ, ZNF880
